Paper: PMC12818266
Gene lists read by software from the paper's tables and supplementary files (Rummagene). Names were converted to human gene symbols, whatever the organism studied; row order is not kept.

Column: mmc3.xlsx-screens_important_targets-Unnamed_0
Genes (341): ABAT, ABCC1, ABCG2, ABL1, ACACA, ACE, ACE2, ACHE, ACLY, ADCY1, ADCY5, ADH1B, ADH1C, ADH7, ADORA2A, ADORA2B, ADRA1A, ADRA1B, ADRA1D, ADRB1, ADRB2, ADRB3, AGTR1, AHCY, AKR1A1, AKR1B1, AKT1, AKT2, ALB, ALDH1A1, ALDH2, APEX1, APH1A, APP, AR, ARG1, ASAH1, ATP1A1, AURKA, BACE1, BAD, BBOX1, BCHE, BCL2, BCL2L1, BIRC2, CALM1, CALM3, CAPN1, CAPN2, CASP1, CASP2, CASP3, CASP7, CASP8, CASP9, CCL2, CCL5, CCNA2, CCNB1, CCNB2, CCND1, CCNE1, CCNE2, CCR2, CCR5, CD38, CDC42, CDK1, CDK3, CDK5, CDK5R1, CHRM1, CHRM2, CHRM3, CHRM5, CHRNA3, CHRNA4, CHRNA7, CNR1, CNR2, COL18A1, COMT, CPT1A, CPT1B, CTNNB1, CTSB, CTSD, CTSK, CTSL, CXCL8, CXCR4, CYP17A1, CYP19A1, CYP1A1, CYP1A2, CYP1B1, CYP2A6, CYP2C19, CYP2C9, CYP2D6, CYP3A4, DAPK2, DGAT1, DHCR7, DNMT1, DRD1, DRD2, DRD3, DRD4, DRD5, DUSP1, DUSP16, EDNRB, EEF2K, EGFR, EGLN3, EIF2AK3, EPHA2, EPHA3, EPHB1, EPHB2, EPHX1, EPHX2, ERN1, ESR1, ESR2, EZR, F2, FASN, FBP1, FDFT1, FEN1, FGF1, FGF2, FKBP1A, FKBP5, FLT1, FOS, FYN, G6PD, GABBR2, GABRA1, GAK, GAPDH, GBA1, GBA2, GCG, GRIA1, GRIA2, GRIN1, GRIN2A, GRIN2B, GRK2, GRK3, GRK5, GRK6, GRM1, GRM2, GRM4, GRM5, GSK3B, GSR, GSTK1, GSTM1, GSTM2, GSTO1, GSTP1, HDAC1, HDAC6, HIF1A, HLA-DRB1, HMOX1, HPGDS, HRAS, HSF1, HSP90AA1, HSP90AB1, HSP90B1, HSPA1A, HSPA5, HSPA8, HTR1A, HTR1B, HTR1D, HTR2A, HTR2B, HTR2C, HTR6, HTR7, HTT, ICAM1, IGF1R, IKBKB, IL1B, IL2, IL6, INSR, ITGB2, JUN, KCNH2, KCNJ3, KIT, LDHA, LRRK2, LSS, MAOA, MAOB, MAP2K1, MAP2K7, MAP3K12, MAP3K14, MAP3K5, MAPK1, MAPK11, MAPK12, MAPK13, MAPK14, MAPK3, MAPK8, MAPK9, MAPT, MC1R, MCL1, MDM2, MET, MGLL, MIF, MMP2, MMP3, MMP9, MPO, MTOR, MYLK, NAMPT, NCSTN, NFE2L2, NFKB1, NFKBIA, NGFR, NLRP3, NOD2, NOS1, NOS2, NOS3, NOX1, NQO1, NR1D1, NR1I2, NR3C1, NR4A1, NR4A2, NTRK2, ODC1, P2RX3, P2RX7, PARP1, PCNA, PDE4A, PER2, PFKFB3, PIK3C3, PIK3CA, PIK3CB, PIK3CD, PIK3CG, PIK3R1, PIN1, PITRM1, PKM, PLA2G6, PNMT, PPARA, PPARG, PPIG, PRKAA2, PRKAB1, PRKACA, PRKCA, PRKCD, PRKCE, PRKD1, PSEN1, PSEN2, PSENEN, PSMB1, PSMB2, PSMB5, PTGS1, PTGS2, PTK2B, PTPN22, PTPRA, PTPRF, QDPR, RAD51, RAF1, RB1, RELA, REN, RPS6KA1, RPS6KA2, RPS6KB1, SCARB1, SCD, SCN2A, SERPINE1, SGK1, SIGMAR1, SIRT1, SIRT2, SIRT3, SLC18A2, SLC6A3, SLC6A4, SNCA, SRC, SRD5A1, STAT3, STAT6, TGFBR1, TH, THRA, THRB, TLR4, TLR7, TLR9, TNF, TNFRSF1A, TNK2, TP53, TPO, TRPC3, TRPV1, TTR, TUBB1, TUBB3, TYR, VCAM1, VCP, XIAP
